Source: Rummagene, which extracts columns of genes from supplementary tables. Genes are given as human symbols even where the study used another organism, and not in the table's order.

Genes (5): TCEAL1, GAPDH, UBA2, BCL2, MDM2
Column: mmr-18-06-5552.nxml--Protein
Caption: on target protein expression, western blotting was performed using the primary antibodies listed in **Table II**  Antibodies used in western blottingUBA2p21p27Cyclin B1Bcl-2MDM2p-AKTGAPDH

Paper: PMC6236309
